Paper: PMC10328947
Gene lists read by software from the paper's tables and supplementary files (Rummagene). Names were converted to human gene symbols, whatever the organism studied; row order is not kept.

Column: 41467_2023_39613_MOESM1_ESM.pdf-1-RRM2
Caption: and 34% of the total ER + HER2- population in POETIC, respectively (Supplementary Fig. **1a**)  Supplementary Information
Genes (5): BIRC5, CCNE1, CDC6, EGFR, MYBL2

Column: 41467_2023_Article_39613.pdf-12-Unnamed_0
Genes (7): SYNE1, TP53, KMT2C, GATA3, CDH1, MAP3K1, PIK3CA

Column: 41467_2023_Article_39613.pdf-13-Unnamed_0
Genes (27): RELN, MED23, ATM, BRCA1, ARID1B, MAP2K4, CREBBP, KMT2D, ERBB2, KDM6A, KMT2A, XBP1, SETD2, ERBB3, DNAH11, PRKDC, CTCF, CBFB, PTEN, ATR, NCOR1, FOXO3, BRCA2, RB1, MED12, NCOR2, ARID1A

Column: 41467_2023_Article_39613.pdf-13-Unnamed_8
Genes (5): RUNX1, NF1, BRCA2, NCOR2, CDKN1B
